Paper: PMC11514872
Gene lists read by software from the paper's tables and supplementary files (Rummagene). Names were converted to human gene symbols, whatever the organism studied; row order is not kept.

Column: 12964_2024_1821_MOESM2_ESM.xlsx-gene_clusters-gene_symbol
Genes (1358): HERC3, PCDHGB5, CENPA, PLD6, GSR, KLHL13, TP53INP1, ZNF488, NCF2, ARHGEF39, TLR2, DMRTA1, ZNF358, PLAC8, GRIK2, TGFBI, GJB4, PLEKHG4B, FANK1, ANXA2, FNDC3B, HES2, MYADM, POLE2, LRP12, CCNA2, GPR78, TPM1, KCNG1, BMPR2, PLA2G4C, CLIC3, MRC2, CHEK2, MICAL1, FAM171A2, TBX19, VCAN, UGCG, AHNAK2, IL6, DAB2, IGFL1, EDIL3, GPC2, KRT83, B3GALT4, AGPS, CDT1, DOCK8, TANC2, IGFL2, WNT5B, TMEM45A, FYN, DACT3, NUF2, FBXO2, SPRED3, E2F2, ATOSB, DDX60L, MRAS, TYRP1, PDGFB, CDH2, STON2, CAMK2B, BIRC7, NOP16, CHCHD10, PPP1R3B, LGALS7B, TMEM86A, SLC6A8, HHAT, MMD, N4BP3, ZFP57, LYPD6, ANKRD18B, SEMA3A, PHF19, SMO, CHDH, ENKUR, UNC93B1, MMP9, ADM2, MAD2L1, JPH2, HAVCR2, CHAF1A, ACKR2, UBE2T, MTFR2, H2BC6, BMF, SHISA4, MCM6, RAD51, CEP152, SLC13A3, RNF122, CCN2, WDR3, ZFYVE1, FEN1, TRAP1, COL13A1, TSPAN2, TEAD2, TPST1, SLC1A4, UGDH, CHRNA9, CERCAM, RUMY4, FANCA, KANK4, MEIS3, DSCC1, ADGRF4, ST8SIA4, TAGLN, MYPN, DDX60, FN1, EDA2R, TFAP4, COL4A5, IGSF3, TGFB1, PHLDB1, RECQL4, ARSD, UCN2, AMIGO2, CBLB, B3GALT5, TPX2, SPANXA1, SFXN2, SLC19A1, RP1, CACNG6, SCN1B, FOXO1, DUSP2, HAPLN3, MYH16, H2AC19, CGB5, LYPD1, OLFML2A, SMARCA1, SMIM14, ZNF827, RTN2, RDH16, CDKL5, PTCHD4, MUC5AC, LPCAT2, FBXO32, IGF2BP1, PXDC1, ANTXR2, CLEC18C, SERINC1, IGFBP7, CMTM8, ITGA2, MGAT3, PSORS1C1, ADAMTS15, CLDN9, SUN3, SPRR1B, NKAIN1, KRT13, DIRAS1, CCDC187, CDC25A, FTH1, TRIM36, CAMKK1, PADI3, KIAA0513, NXPH3, TBX3, NASP, MRTFA, FLNC, CLIC4, SATB1, HSPA4L, SLFN5, SLC16A4, JUNB, APBB2, AASS, TMPO, RNF43, PTPRR, NPM3, P4HA2, SLC1A2, NAT10, ANPEP, SOX4, RAI14, CDC20, KLHDC7B, CERS1, CLEC7A, PICALM, DGKI, KRT7, KIF22, UNC79, GIPR, CLIP2, GPNMB, SEPTIN3, DLX2, GSN, FBLN2, JAK2, TM4SF19, IGSF22, CRACD, NPTX1, ARMCX3, NDRG4, SLC6A16, ALOX5AP, UBE2S, CYP26B1, HPDL, B3GNT8, MCAM, ZNF117, BRINP2, ZCCHC18, ZNF382, HAUS8, TBC1D19, COL4A1, ASPHD2, TIMELESS, CGREF1, IGFBP3, PLCB4, UNC5B, FNDC4, GJB5, MBOAT2, ATG9B, TMT1B, MCF2, MCM10, INHBA, BEST1, INCENP, STC1, TGFB1I1, PALLD, GLIPR1, PLD5, PADI1, FILIP1L, PKIG, SCIN, HLA-F, TRAIP, KCND1, SPMIP5, LGR6, MEX3B, TP53I3, NCAPD3, HMGB2, MFAP2, TGFB2, THEM6, C1orf226, CLTCL1, NCAM2, SPRY3, MFGE8, DDAH2, MYO7B, MYL7, HLA-DQA1, NCAPH, HSF2BP, TMOD2, SCG5, RIPK4, GPR143, CTF1, PDPN, TNC, TMPRSS3, SLC12A7, MAP1LC3B2, PRR9, EPHB6, SLC30A4, RIN1, MSRB3, FOXM1, ECM1, ODC1, ATP2B4, JHY, DNM3, PIK3IP1, CCN1, AQP1, SERPINA9, CLDN14, TEX14, GPRC5B, PTPN21, SV2B, FSTL3, NOL4L, AKR1B15, THBS1, AKR1C1, MERTK, CDKN3, PADI4, CHST4, EPHB2, BCAT1, C2CD4C, ANXA6, FOSL1, GPM6B, PARPBP, KRT75, CLCN4, CCNB1, SLC27A5, FAM86B1, CLSTN3, SELPLG, MCM5, ADAMTS7, CDKN1A, MAP1LC3B, CAMK2A, IMPDH2, NAV3, PNRC1, GALNT18, SKA1, CHAF1B, ADRA1B, RNF180, COL4A3, ADAM12, JPH3, H2AC18, SASS6, MLXIP, CHRD, PROS1, SPTSSB, PCDHB10, PFN4, B4GALNT1, DUSP9, ANOS1, RGS18, OLAH, CHD5, NOS1AP, SULT1A1, TUBA4A, GOLGA6C, HROB, SAPCD2, CHTF18, UHRF1, VIM, BCAM, CATSPER1, ATP8B2, NRG3, MCM4, ABCA4, CADM1, STING1, MOV10L1, CGB8, PCDHB9, PTCH1, ENC1, LRFN1, MYOZ1, MT1F, HEY1, PTPRB, ZFTA, SPDEF, LYPD6B, ANKRD2, RTL5, PPP1R14C, POMT2, ZNF821, CD59, STK38L, TH, NLRP1, NIPSNAP3B, MELTF, H4C8, RNF144A, LHX6, CCDC80, DOCK4, PLEKHO1, PROCR, DBF4B, GFPT2, NLGN2, GBP1, TRPV3, GEM, SLC22A1, CYP8B1, NEURL3, DDIT4, FBLIM1, FST, AURKA, PLA2R1, BEND6, MTARC1, PLXNB3, BMP5, CDK4, PFKFB3, NRCAM, TOM1, ZNF281, FGD6, TICRR, LAMB3, PLXNA2, CCR3, MMP13, NUP210, CFAP96, CAVIN4, PDE9A, SSPN, RIMS3, DTNA, SYT12, UBASH3B, UGT1A6, SLC31A2, FHOD3, MTBP, POLD1, HLA-DQB1, NFASC, CRMP1, AMER1, ZC4H2, GPR176, WNT10A, SPANXC, ELL2, NCKAP5L, CDC45, SEMA6C, SACK1D, FSCN1, RRAD, CYS1, FMNL3, NR2F1, TARS3, NGFR, CTTNBP2NL, SERPINB5, PKMYT1, SPINK1, COL6A2, CGB1, MLLT11, TMEM132B, ZNF532, PAOX, TENT5C, ABCA1, KPNA7, FJX1, KCNJ15, NUAK2, CYFIP2, PTTG1, DDIT3, TWNK, PCED1B, SERPING1, TOMM40, ROS1, ARHGAP11B, KLK11, VSIG10L, KRT14, SEMA5B, INPP4B, DCBLD1, CHAC2, COL28A1, FGFR3, CSGALNACT1, DUSP10, RERG, PNPLA3, FMN2, CALD1, GPR132, PLTP, C11orf91, SAMSN1, RNF150, ANXA8L1, SLC9A2, SLC12A5, DYRK1B, PDGFRA, RND1, VAT1, BACH2, MDK, CLDN11, PLS3, CLDN23, PGBD5, NUAK1, HOMER3, ERV3-1, KDM7A, DTYMK, LTBP2, SP110, CDCA7L, TMEM71, AKR1C2, RIMBP3, POC1A, TMEM64, IQCJ-SCHIP1, ACHE, FZD7, ZNF426, WDR62, SKIL, PFKM, ATP6V0A4, ATP8B1, SAMD11, VWF, KCNMA1, GRAMD2B, TNFSF15, MAOA, NTN1, UGT1A1, ANK1, RIMBP3C, DOK7, INAVA, ZWINT, ORC6, CGB7, F2R, RAPGEFL1, SAMD14, TNFRSF21, RNASE7, TRAF1, DOC2B, LIMD2, CDK5R2, COL7A1, USP2, TGM2, WIPF1, SHC2, IRAK2, EDARADD, SCLY, PODNL1, KRABD2, SLC16A14, MYL9, IGF2BP2, FLRT3, CDCA5, RDH10, SIK1, BMP1, TFEB, TRIP13, EPHA4, ITM2C, SLC35F3, KLHL24, SLIT3, SLC9A4, IL4R, NXN, SERPINE1, PLXNA4, CCR1, FCRLA, FGFBP3, YBX2, CDCA8, TIPE3, DBF4, PRDM6, DHODH, FAM216A, ARK2C, PA2G4, INPP5D, ENTPD8, CLEC18B, AKR1B10, SORCS2, MUC1, HES7, TUBA1B, KCTD11, NMU, ACVR1C, FAXDC2, ZNF175, OPTN, ZNF395, PRR5L, PCDHA12, EGR2, ANKRD33B, FASN, PPP1R15A, CDYL2, TBC1D30, TRIML2, ADGRG1, RASSF2, FAM228B, ZKSCAN7, FERMT1, THEMIS2, ERVMER34-1, NACC2, SLITRK6, ID1, ZSCAN2, TLN2, BRSK2, CLDN6, RNF175, C9orf152, SYNE3, NATD1, TMEM63C, SOCS3, EFNA1, NES, SSC5D, S100A2, GDPD1, COL5A1, PMEPA1, SCD5, HBA2, ANGPTL4, MEI1, FBN1, GALNT10, C1S, FAM149A, CENPM, F3, FBN2, ARL15, IFNLR1, DNA2, TP53INP2, HBA1, NKX2-8, TMEM45B, PFAS, PAPSS2, EVA1C, EGFR, TTLL12, ABL2, RAB3B, BIRC5, CGB2, SYNPO, DUS3L, CCDC40, PCDH9, FAT2, LYAR, SPAG5, LINC02798, CFAP300, AKAP6, GJB3, PBXIP1, TNNI2, JCAD, HOXB9, AOX1, DOCK3, STAT4, KCNJ12, GADD45A, NOG, MXD1, RFC3, KCNQ2, JAK1, LARGE1, RGL1, OLFM2, SPHK1, MAP7D1, BOC, TMCC2, JPH1, SMAD7, TNFRSF9, SWT1, RFC5, TCIM, ZNF296, SUV39H1, MEX3A, GRAMD1A, FOXRED2, PBK, MAP6, LRP1, SCHIP1, SCNN1A, KRT86, PIMREG, CENPH, REEP1, MYO16, OPN3, NRIP3, PLIN4, NEMP2, TOMM5, CD40, FOXA2, AGR2, PDZK1, DOCK2, TMEM40, VASN, TMCC1, TMEM132A, RUMY2, COL18A1, CAPN13, FGF11, RIMS4, CLDN1, UBE2C, ARSI, RET, IL32, DHRS13, ITGAM, ZFP36L1, SGK3, IRS1, BBS9, AFAP1L2, SLC4A8, PLOD2, P4HA3, FAM167B, MESP1, BEAN1, ALDH1L1, GLB1L2, HMGB3, CFAP251, GDPD3, PCNA, SAMTOR, CYP24A1, TINAGL1, RBP1, GAL3ST4, GABBR2, CPQ, BCL2L11, CNKSR3, MCM7, TIMP2, EPAS1, KRT3, PRSS23, DCDC2C, NT5E, MARS2, UGT2B15, TNFAIP8, TES, MARK1, ALKBH2, SHFL, B4GALT1, WIPI1, STRA6, PIF1, HMOX1, DNAJB2, H2BC8, LBH, ZNF579, MTAP, NKAIN4, VWA7, LOC728392, SKP2, MID1, NINL, SPOCD1, AUTS2, CYP27C1, P2RY6, HCN4, FURIN, KIAA2012, FHL3, HEY2, ADCY7, XBP1, TIPIN, PDZD4, MYCBPAP, DHRS3, STMN3, DNAJC22, PDCD1LG2, APLF, KLHL38, ZDHHC22, PTPRK, CHST11, FANCD2, DLC1, EOMES, SLC27A6, HASPIN, RFC4, SPTB, SYCE1L, TRAF3IP3, CEL, TUFT1, ELOVL2, COL1A1, LOC102724334, LPAR5, GSTM4, MATN3, DNAJB5, TOX2, CSKMT, ITGB3, FAP, C1orf74, SALL4, FAM25C, SQSTM1, SERPINA3, SMIM10L2A, PDLIM7, DNAH5, CDC14A, DSC2, PRLR, SH3PXD2B, KCNK5, ZSCAN31, WNT3, RIMBP3B, HS3ST3B1, CEP250, MYC, SEMA3C, TMC7, ANKRD13B, NHS, FGF12, PROC, SRC, LDB3, PRRT1B, FRY, RAB7B, KLF12, DRAM1, ODAPH, NPY1R, PTHLH, PCDHGC5, CCDC71L, SEPTIN6, CNN2, SFXN3, SLC46A3, PPARGC1B, CEACAM19, KRT81, TAB3, TMEM201, DFFB, NEURL1, PRR7, EGR1, SLC2A6, ROBO4, KRT80, PXDN, POPDC1, CST6, MAF, C1orf54, LAMA3, DHRS2, BBOF1, CHPT1, DLK2, TRIO, MIX23, TCOF1, PID1, LIMCH1, NKX3-1, NOS3, RUVBL2, CREG2, RGS20, RAD54L, BDKRB2, COL4A4, CCDC60, KANK3, FRMPD2, CCDC92, PGM2L1, AJUBA, ARHGAP31, ALDH3A1, P3H2, FERMT2, NCAPD2, UBTD1, LMCD1, KCNMB4, TROAP, RAB9B, CLIP4, ARMH4, SYT8, IGFBP5, CCDC169, LY6D, ADCY5, LAPTM5, ACTR3B, GRB10, MYH15, ANKRD1, UGT1A7, ZNF69, FANCG, LPAR1, C1QBP, CD24, SLC27A2, H2BC5, FRMD6, TEDC2, TIFA, SLCO2A1, COL6A1, GPR68, VANGL2, RASSF10, PCDHGB4, CAVIN1, ADM, KIF3C, AKR1C3, NFE2, S100A3, LOXL2, CYLD, MMP19, GPR161, FSTL1, ATP6V1B1, QRICH2, PRR15L, WNT6, NAV2, RGS6, H3C6, GPR157, YPEL2, ARHGDIB, SNAI2, CTSB, GFI1, S100A10, SLC29A4, MAP4K4, SNX16, SLC25A19, ITGB3BP, CSF1R, ZNF695, VEGFC, CDCA3, COL6A3, SPP1, TMEM106C, TCHHL1, TRIB1, RTN4RL1, CD22, AURKB, ANO6, ATP2A3, PFKFB4, RAB3IL1, KIAA1755, MTHFD1, RIPOR3, SELENOM, LY6E, RRM2, FOXD3, TRABD2B, STON1, PIK3CD, ZNF703, OPHN1, LY6K, ACOX2, GABARAPL1, SPRY1, RAB15, SEC24D, ARHGEF40, YPEL5, KNSTRN, CREBRF, NT5M, HECW2, NDC1, TMSB15B, AMTN, PANX2, ERO1B, PDSS1, CTSO, ADAMTS6, APLP1, CARD14, MARCHF10, BCO2, CSRNP2, WNT11, WNT10B, TCP11L2, SHCBP1, SYNGR3, ST8SIA1, MN1, RUMY3, FAM86B2, RACGAP1, MARCKSL1, CAMK1, COL22A1, EXTL1, MDGA1, MAFF, ADA, SLC29A2, SPANXA2, SGK1, NECTIN3, IL13RA2, ATL1, VPS37D, MBOAT1, E2F8, NTNG1, IL15, IL18, GCNT4, KHK, MTMR11, ZFHX2, CCDC146, GCKR, NEDD9, SIGLEC16, DAPK3, NREP, FTL, CDK1, ADTRP, TNXB, TLCD2, DNAJB9, SRGAP3, IL11, RNF217, GLP2R, KRT4, TUBA1A, SERPINA12, TK1, ULBP1, SHROOM4, SMAD3, LAMC2, EME1, G0S2, LRRN2, B4GAT1, LIG1, H2AC8, NXPE3, PHLDB2, RASD2, GARIN1A, ITGA5, COL4A2, DIXDC1, KIAA1614, SRPX, GALNT15, CYRIA, PLEK2, GINS2, MPP2, GNG4, RAB31, ANKRD34B, BRI3BP, MUC16, PALD1, SLC26A2, CENPP, ASIC1, KIF2C, KIAA1549L, TUBB3, GLI2, KDM6B, KIFC1, NECAB1, PRSS12, IL1R1, REPS2, ACTBL2, MAP7D2, PLAUR, BHLHE40, ANXA8, A2M, AKT3, MAN1A1, DISC1, CMTM3, TP63, GMNN, PLAU, ULK1, ITGAV, VLDLR, ERRFI1, NECTIN4, FKBP1C, UPK2, HTR1D, BOK, RUMY1, PODXL, ZYX, PLEKHG1, FLRT2, CAMK1D, ADORA2B, TNS4, KDELR3, SPTBN5, LIPK, H2AX, FDXR, CACFD1, QPCT, SYNC, CORO6, SNCG, TCP11L1, WFIKKN1, ETV5, TMC5, MYBL2, RGS16, UNC5CL, DTX4, KRABD3, CA2, FAM25G, CDHR2, SPSB1, H2AC6, SPOCK1, GINS1, CYP4F12, SEMA7A, E2F1, MTFP1, TACC3, TONSL, CYP4B1, TTLL7, HEG1, SLC2A12, GCSAM, CDA, ARL14, SEMA4B, AAMDC, MAP1B, RERGL, POLA2, CHAC1, SNAI1, CD70, ARK2N, CDC6, COLQ, LARP6, RAD51C, ZBTB46, SKA3, CCDC33, ITGB6, AZIN2, C3orf52, VRK1, NOVA2, SERPINE2, IGFBP2, FAM171A1, SBK1, LMO1, FREM2, PTPRN2, DBN1, MMP11, LRRC75B, PAX8, MDC1, GPC4, ORC1, CD86, PAPPA2, TTYH3, FZD2, HCAR2, SLC43A3, CENPF, WNT9A, ATF3, BTG1, MAB21L4, CDK19, CYP2B6, ABTB2, ARID5A, KLHDC7A, ELOVL4, CLEC18A, DOC2A, VEPH1, VWA2, GLIPR2, SDC2, EYA2, FAM114A1, CEBPA, CCIN, HMMR, MME, ABLIM1, WNT5A, MCM2, CCDC150, CCNB2, SHANK3, GLIS3, MBNL2, MNS1, CD37, ABCC3, PGR, PLK1, CLCN2, NOTCH4, PCDHB11, SLC12A4, MMP2, MYOM3, SLCO4A1, LAMA4, NEURL1B, SYBU, DDN, GSTA2, PRRT2, FAM81A, CSTA, ADAM19, COL4A6

Column: 12964_2024_1821_MOESM2_ESM.xlsx-gene_clusters-ensembl_gene_id
Genes (1359): RRM2, STRA6, RACGAP1, FAXDC2, TPM1, PLAU, UBE2S, GPR157, FAM167B, MMP19, MCM10, BBS9, MELTF, GLP2R, CAMK1, POLE2, CDCA7L, NAV3, SV2B, PDZK1, FSTL1, ZNF488, ATP8B1, NRCAM, CDK1, LARP6, GSTM4, RFC3, PLEK2, ALDH1L1, CCR3, HEY2, CYS1, TEAD2, AKR1B15, COL5A1, SIGLEC16, NDC1, SLC9A4, CCIN, FTH1, NECTIN4, NGFR, GBP1, ZFHX2, EGFR, PLS3, EGR2, COL4A1, PLD6, FAM86B1, INCENP, TENT5C, CCR1, PAOX, PAPPA2, SPRR1B, PTTG1, HS3ST3B1, UGCG, TARS3, ANKRD18B, TAB3, H3C6, CDC14A, A2M, DHRS13, CHD5, TMEM45A, ECM1, MATN3, KRABD3, SLC30A4, CHTF18, SP110, MAOA, PSORS1C1, ACVR1C, ANGPTL4, PHF19, ADAMTS15, EDIL3, N4BP3, ZNF821, CD86, PLTP, ZNF703, TK1, CCDC71L, CEP250, DDX60L, FHL3, SEMA7A, AURKB, FLNC, CMTM8, LY6E, UGDH, TROAP, ASPHD2, CHPT1, WNT5A, FAM81A, EVA1C, PCDHB11, PMEPA1, CLIC3, FGFBP3, PFKFB4, TBC1D19, ZFP57, TINAGL1, ANOS1, NEURL1B, NECAB1, PKMYT1, ZWINT, KCNJ15, AKR1C1, CATSPER1, CGB8, BIRC5, KRT75, EYA2, TRAIP, LAMB3, SPMIP5, NDRG4, UPK2, BCO2, TBC1D30, TOMM5, SHC2, MYL7, LAMC2, B3GALT5, MN1, VAT1, RUMY3, POPDC1, TNS4, ANXA8, TMEM71, SLITRK6, CEP152, HSF2BP, OPTN, SELENOM, ZC4H2, BDKRB2, TLN2, VASN, SLC46A3, TCHHL1, CLEC18A, CDT1, AUTS2, CDC25A, CENPA, SCG5, GEM, SMO, KCNQ2, PDCD1LG2, CCDC187, ZNF426, B4GAT1, SLC2A12, TCP11L2, TUBB3, SLC16A14, FST, COLQ, TNC, PLD5, DNAJB2, TPST1, DDIT3, PFAS, STK38L, MFGE8, GCNT4, MDK, HROB, RNF150, CACFD1, MYBL2, CCDC150, PTCH1, RAB3B, FSCN1, ADM2, BEND6, DISC1, OLAH, MEX3B, SUN3, TCOF1, BRI3BP, C1S, TIMELESS, CLEC18C, COL4A3, GOLGA6C, STING1, SYNE3, RAB3IL1, NOS1AP, LPCAT2, CAMKK1, KRT13, CENPF, ZNF69, BRINP2, MTMR11, TMPO, NOTCH4, ERV3-1, FURIN, NHS, PCDHA12, KDM7A, LAMA4, TRAF1, HPDL, MAP4K4, CD37, EOMES, TRIB1, ADA, DAB2, P4HA3, SSPN, KCND1, BMP1, NECTIN3, SERPINA3, SERPINA12, LYAR, FOXA2, KRT83, CAMK2B, MGAT3, F3, NCAM2, AGPS, JCAD, HEG1, DRAM1, TRIO, DNAH5, IL6, KDELR3, SPRED3, FAP, TUBA1B, FTL, CAVIN4, NLRP1, AASS, CCDC92, SHCBP1, NCAPD2, WNT3, MCM5, MAD2L1, SUV39H1, TMEM106C, SERPINE2, DLC1, ADCY7, ARHGEF40, ACKR2, UBE2T, RUVBL2, RET, RERGL, TUBA1A, CCN2, MAFF, NOL4L, MYO16, B4GALT1, DTX4, MESP1, PGR, TMEM64, NIPSNAP3B, RTL5, GPM6B, TRAP1, CAMK1D, CDKN1A, POC1A, TOX2, GRAMD1A, CDCA3, ITGB3BP, SRGAP3, FRMPD2, PLXNA4, SAPCD2, PLOD2, PLXNA2, MICAL1, CDH2, SATB1, FGF11, CFAP300, PFN4, DNAJB5, RP1, MTHFD1, KRABD2, MAB21L4, INPP5D, CCDC33, MOV10L1, BOK, LOC102724428, RNF180, TM4SF19, PPP1R15A, STAT4, DDIT4, C1QBP, RGS6, IGFBP2, TMC5, CCDC169, BEAN1, FLRT3, DOC2B, PID1, CHRD, ATP6V1B1, ABCC3, THBS1, CLDN9, PLA2R1, PLK1, LPAR1, ANPEP, SPHK1, RECQL4, CYP27C1, RTN2, IGFBP7, KCNK5, OLFML2A, MYH16, ALKBH2, AOX1, CFAP251, ADAMTS6, LGR6, CYRIA, LMO1, ALDH3A1, TTLL7, ARL14, AAMDC, CFAP96, SAMD11, PTCHD4, CYP4B1, FAM149A, FRMD6, CD24, PTHLH, PRR15L, ARHGAP11B, TMSB15C, NUP210, ZFYVE1, ITGAV, ANK1, IMPDH2, HERC3, TONSL, FLRT2, B3GALT4, FHOD3, FJX1, KHK, ENKUR, CLDN6, NCAPD3, ABCA4, SNAI1, NOVA2, CAVIN1, SEMA6C, SPTB, CACNG6, ADRA1B, ARMCX3, PRR7, AQP1, LIMCH1, BMPR2, ROS1, SLC27A2, PLEKHO1, MMP2, PTPRB, CHCHD10, NT5E, DHODH, PRR5L, AKR1C3, ODC1, FOXD3, CHDH, SERINC1, ABLIM1, SERPINB5, WNT5B, MEX3A, QRICH2, MCF2, GSN, HMGB3, NREP, SLC9A2, ALOX5AP, KLHL13, SMIM14, ATOSB, GRB10, RIMS3, PRRT2, PCDHGB5, KLHL38, FBLIM1, GALNT15, AZIN2, SLC31A2, C3orf52, CDK19, MLLT11, PXDC1, FBN2, VCAN, LRP1, PCDHGB4, RNF144A, FAT2, TP53INP2, C2CD4C, POLD1, S100A2, KCTD11, ZNF695, MERTK, YBX2, DOCK4, SLC43A3, UGT1A1, HBA1, MLXIP, PRR9, SLC19A1, CERCAM, FBXO2, PRLR, SCNN1A, H2BC6, ABTB2, NKAIN1, DUS3L, NFASC, HCAR2, KIF2C, KCNG1, PARPBP, ATF3, IGSF22, CLDN1, OPHN1, NUAK1, PROC, MYCBPAP, CCNB2, BIRC7, TMSB15B, STON2, MTAP, RASSF2, BEST1, TMEM63C, WDR62, DNA2, PCDHB9, TNFRSF9, TUFT1, SEC24D, SEMA4B, HTR1D, CYP8B1, SWT1, CDK4, PADI4, ADAMTS7, JPH3, MYH15, BACH2, SEPTIN6, IGFBP5, MUC1, LIG1, ARL15, SYBU, GRAMD2B, RASD2, ATG9B, GDPD1, ARHGDIB, GJB5, SPOCK1, TCIM, GALNT10, SGK3, ERVMER34-1, UBASH3B, MYOZ1, FMN2, NUF2, NKX2-8, EPHB6, HAPLN3, PA2G4, WIPF1, NKAIN4, DOCK3, IL4R, ITGAM, ITGA2, ZFTA, LPAR5, IGF2BP1, KIF22, KLF12, ADAM12, CADM1, NXN, C1orf226, ANXA2, PRDM6, CDA, SDC2, KRT86, ELL2, TGFBI, KIF3C, CYP24A1, ATP8B2, CDYL2, PFKM, CNN2, CCDC60, MEIS3, MYPN, GPC4, GINS1, ASIC1, NOP16, SAMTOR, JPH2, ZNF395, DLX2, LYPD1, SLC1A4, TNFAIP8, PIK3CD, TOMM40, ACHE, DACT3, DNAJB9, VRK1, CENPH, SEMA3C, ADTRP, CTF1, NES, NCF2, ABL2, ANKRD13B, YPEL5, GPR68, NRG3, PRRT1B, MAP1LC3B2, FMNL3, MCM4, NPM3, KRT7, EME1, E2F1, SMIM10L2A, TACC3, NR2F1, ZSCAN2, SYNGR3, CHEK2, CEACAM19, CBLB, TWNK, AGR2, GLIPR1, NKX3-1, DUSP10, ZSCAN31, EPHB2, PDSS1, SLC29A4, SLC35F3, CDCA8, E2F2, CENPP, SLCO2A1, MBNL2, HOXB9, GSR, MTFR2, ANXA8L1, B4GALNT1, SPP1, ARSD, SPINK1, NOG, CTSO, MYC, BCAM, TSPAN2, ANKRD34B, SYT12, KPNA7, SKA3, ENTPD8, FAM114A1, SLC26A2, ITM2C, GSTA2, TMEM40, SEPTIN3, ACOX2, ZDHHC22, CSGALNACT1, LBH, SPANXC, USP2, TRIML2, FANCD2, FKBP1C, HLA-F, EDA2R, HES7, ADGRG1, ABCA1, IL15, FBLN2, IL11, TMEM86A, DNM3, DHRS3, SHISA4, ODAPH, DNAJC22, BMF, RTN4RL1, APLP1, PAX8, HAUS8, CDHR2, ULBP1, CYFIP2, EDARADD, MCM2, ADORA2B, NT5M, ZNF579, RAD51, KRT80, COL4A6, MDGA1, TFAP4, MUC16, NXPE3, TGFB1I1, FRY, VWF, MT1F, CHAC2, ZNF827, GDPD3, IL18, SLIT3, RIMBP3B, NLGN2, H2AC6, SAMSN1, RIPOR3, PDE9A, ST8SIA4, GALNT18, WIPI1, CDKN3, RUMY4, FAM86B2, DYRK1B, HLA-DQB1, PTPRR, CHAF1A, SMARCA1, NAV2, RIMS4, EGR1, NAT10, LRRC75B, SLFN5, DOCK2, DOC2A, SMAD7, LMCD1, SNX16, DIXDC1, ADM, COL1A1, TNFRSF21, SLC25A19, CORO6, GJB4, SIK1, CTSB, GRIK2, NTN1, CARD14, NXPH3, HASPIN, KLK11, MARCKSL1, P4HA2, CCDC40, PLIN4, PALD1, CERS1, ORC1, SPTBN5, DCDC2C, PPP1R3B, PIF1, SKA1, FGF12, TBX19, MUC5AC, CST6, PCNA, TAGLN, PCED1B, GPR78, TIFA, COL28A1, CREG2, WFIKKN1, SLC12A4, CYP4F12, TH, WNT10A, FBXO32, BHLHE40, CAMK2A, SNCG, FYN, VWA2, SLCO4A1, TNFSF15, HOMER3, PGBD5, BOC, CLDN23, MBOAT2, COL22A1, SLC12A5, RASSF10, FOXM1, LIPK, APBB2, KIAA1755, TMEM132B, GIPR, ZNF175, GLI2, ATP2A3, PDZD4, TEX14, LHX6, GPR161, VWA7, P3H2, SCD5, ARMH4, BCL2L11, LAMA3, SKIL, COL4A5, CDK5R2, DSC2, MIX23, WDR3, FOSL1, RNF43, HSPA4L, JAK2, SLC12A7, NOS3, SLC2A6, RNF175, AMTN, CENPM, ITGA5, ARK2C, C9orf152, H2BC5, CCDC80, EPAS1, LRFN1, CDC20, PHLDB2, BCAT1, FSTL3, SEMA3A, DDX60, HMGB2, FOXRED2, CNKSR3, SRPX, CHAF1B, NPY1R, MARCHF10, AKR1B10, HCN4, SH3PXD2B, CAPN13, MBOAT1, SHFL, PDGFRA, PBK, PDLIM7, MME, FOXO1, GMNN, CALD1, TNNI2, SASS6, ACTR3B, FZD2, KIAA1549L, SLC29A2, POLA2, H2AC18, GLB1L2, TRIP13, CMTM3, PADI1, SELPLG, UNC79, ELOVL4, ZNF281, TANC2, PLXNB3, H2AX, CLCN4, VANGL2, DOCK8, PTPRN2, FAM25G, CD22, PNRC1, RNF122, ZNF358, GPR143, MYO7B, GPR132, CGB7, MRC2, KANK3, GJB3, INHBA, PAPSS2, PHLDB1, CYP26B1, RDH16, ZKSCAN7, SPOCD1, VIM, ORC6, ARID5A, UGT1A6, KIAA0513, FNDC4, MMP11, MAP7D2, VLDLR, NRIP3, XBP1, SCLY, FGD6, BTG1, RAPGEFL1, AFAP1L2, SYT8, TYRP1, NUAK2, MPP2, CLTCL1, SHANK3, MCAM, FAM25C, TNXB, HES2, MYADM, GINS2, NACC2, SYCE1L, PTPN21, FANCG, DTNA, ZNF296, JUNB, THEMIS2, KDM6B, SLC6A16, AMIGO2, VPS37D, HLA-DQA1, HAVCR2, G0S2, DBF4, MDC1, CEL, PPARGC1B, MXD1, C1orf54, DDAH2, MMP9, ITGB6, ENC1, EXTL1, FAM171A2, NTNG1, WNT9A, PANX2, KLHL24, EPHA4, MAF, PODXL, HBA2, FAM171A1, AURKA, KCNMA1, S100A3, QPCT, MARS2, CSTA, CLDN11, ANKRD2, ROBO4, H4C8, SLC22A1, MRTFA, GNG4, PICALM, MYOM3, ZBTB46, TOM1, FNDC3B, SALL4, RGS18, MTFP1, TCP11L1, GABBR2, ATP6V0A4, SCN1B, TFEB, ZNF382, PNPLA3, RFC5, SERPING1, THEM6, JHY, TMC7, PLEKHG1, DCBLD1, RNASE7, GPRC5B, SULT1A1, SFXN2, NPTX1, KIFC1, FGFR3, UHRF1, DSCC1, HECW2, RAB31, SPAG5, RUMY1, RAB15, NEURL3, RAB9B, FEN1, KNSTRN, ELOVL2, KRT4, MYL9, HMMR, PLCB4, CRACD, IGSF3, RAD51C, BRSK2, RNF217, FAM216A, SYNPO, LOC124900467, MMP13, E2F8, GAL3ST4, CLDN14, TMEM201, MAP6, CLSTN3, STON1, CGB5, PRSS23, CHST4, UGT1A7, TLR2, FANCA, PXDN, CDCA5, KIAA2012, JPH1, TMEM132A, LYPD6, CGB2, ARK2N, MFAP2, ERRFI1, DBF4B, TES, JAK1, TIMP2, UBE2C, RDH10, LAPTM5, TIPE3, MRAS, CDKL5, TMT1B, RBP1, MAP7D1, CTTNBP2NL, MAP1LC3B, CGREF1, IRAK2, ACTBL2, RGL1, WNT6, ATL1, MNS1, SLC27A5, CPQ, IL13RA2, RIMBP3C, DUSP9, SEMA5B, ITGB3, GABARAPL1, ARHGAP31, IFNLR1, LARGE1, TGM2, SAMD14, CSF1R, SPTSSB, IGFL1, SLC6A8, COL6A1, PKIG, PLAC8, CA2, FZD7, SPSB1, SPRY3, RUMY2, GPR176, PROCR, FDXR, PDGFB, PCDH9, CCDC146, SHROOM4, H2AC8, SLC1A2, IL32, ADCY5, SRC, TTLL12, TMOD2, TGFB2, TRABD2B, TMCC2, COL6A3, GLIS3, TRPV3, F2R, DGKI, TBX3, WNT10B, ANKRD1, OLFM2, HHAT, COL4A4, NINL, WNT11, INPP4B, DUSP2, LOXL2, UNC93B1, SFXN3, SGK1, S100A10, SKP2, ZCCHC18, SERPINE1, TEDC2, CCN1, TP53I3, PIK3IP1, CEBPA, ETV5, SORCS2, PRSS12, RAD54L, INAVA, FBN1, DOK7, YPEL2, CHAC1, LIMD2, CREBRF, SNAI2, CHRNA9, DAPK3, NCAPH, GPC2, NASP, KRT3, PCDHGC5, AJUBA, LOC728392, POMT2, TRAF3IP3, PGM2L1, PTPRK, LTBP2, COL4A2, ZYX, COL6A2, UBTD1, PALLD, SYNC, DBN1, H2BC8, TIPIN, RAB7B, CD40, MCM7, PROS1, MTARC1, FCRLA, ADAM19, MTBP, CLIC4, PIMREG, SPANXA2, LGALS7B, IGFBP3, COL13A1, FAM228B, LYPD6B, C1orf74, ANXA6, LY6K, PFKFB3, AMER1, CDC6, STC1, FN1, RRAD, ARSI, RIMBP3, ANKRD33B, DDN, LINC02798, TUBA4A, P2RY6, CSKMT, GFPT2, NEMP2, NCKAP5L, SLC27A6, IGF2BP2, IL1R1, VEGFC, PDPN, MAN1A1, GPNMB, OPN3, H2AC19, SQSTM1, KLHDC7B, SLC13A3, CD59, APLF, SPRY1, GADD45A, RFC4, RIN1, LDB3, SACK1D, NEDD9, SOCS3, CYLD, DHRS2, AKR1C2, ADGRF4, BMP5, IGFL2, ST8SIA1, ID1, EFNA1, RGS16, TPX2, MARK1, REPS2, UGT2B15, UNC5CL, PADI3, FERMT1, TICRR, CSRNP2, SBK1, KLHDC7A, RERG, DIRAS1, DFFB, RND1, BBOF1, LRP12, SCIN, MID1, ULK1, MCM6, SPDEF, CLCN2, PLAUR, CCNA2, CD70, LY6D, GCKR, DLK2, RGS20, TTYH3, KRT81, PLEKHG4B, REEP1, PLA2G4C, FASN, C11orf91, PBXIP1, COL7A1, UNC5B, FREM2, NEURL1, FERMT2, KANK4, SERPINA9, TMPRSS3, SOX4, TP63, CLIP4, ZFP36L1, IQCJ-SCHIP1, KRT14, AKAP6, SLC16A4, CLIP2, HEY1, CLEC7A, ZNF532, RAI14, VSIG10L, SSC5D, TP53INP1, NMU, PPP1R14C, PCDHB10, GFI1, GARIN1A, NATD1, KCNJ12, ATP2B4, ERO1B, UCN2, DMRTA1, MEI1, TGFB1, NFE2, ANO6, MMD, CCNB1, MAP1B, DTYMK, ANTXR2, B3GNT8, KIAA1614, VEPH1, AKT3, HMOX1, CLEC18B, SPANXA1, LOC102724334, SMAD3, CRMP1, PODNL1, ARHGEF39, RIPK4, TLCD2, SLC4A8, TRIM36, CGB1, CDC45, STMN3, TMEM45B, MSRB3, IRS1, GLIPR2, FILIP1L, GCSAM, LRRN2, FANK1, TMCC1, AHNAK2, CHST11, SCHIP1, COL18A1, KCNMB4
